Paper: PMC10774338
Gene lists read by software from the paper's tables and supplementary files (Rummagene). Names were converted to human gene symbols, whatever the organism studied; row order is not kept.

Column: 41467_2023_44611_MOESM4_ESM.xlsx-WDR44_family1-Unnamed_7
Caption: functions in cilia development and function. Accordingly, we retained a maternally inherited variant [GenBank: NM_0**1**]  Supplementary Data 1
Genes (13): BEX4, CFAP263, TGFBR1, MECP2, WDR44, SKA3, MCMBP, ZFP92, TTN, UGDH, GOLGA6L2, ETAA1, MAP2K3
